Paper: PMC11027014
Gene lists read by software from the paper's tables and supplementary files (Rummagene). Names were converted to human gene symbols, whatever the organism studied; row order is not kept.

Column: ECE3-14-e11317-s003.xlsx-Feuil1-Task
Genes (9): ATP5PF F5 F3 F9 F8 C3 F7 F2 TBXT
